Paper: PMC9096606
Source: Rummagene, which extracts columns of genes from supplementary tables. Genes are given as human symbols even where the study used another organism, and not in the table's order.

Column: epi-14-481-s6.docx-2-Gene_symbol
Caption: Click here for additional data file
Genes (20): BRD1, CBX4, DND1, DOT1L, GLYR1, HDAC4, JDP2, KAT5, KAT8, MAZ, MTA1, MTA2, NCOR2, NOC2L, PAF1, RAI1, SETD2, SRSF1, TET3, ZGPAT

Column: epi-14-481-s6.docx-3-Gene_Symbol
Caption: Click here for additional data file
Genes (36): ACY1, ARID1A, AXIN1, BATF2, BCR, BTG2, CBFA2T3, CHFR, DIDO1, DUSP22, GADD45B, IRF4, IRF8, JDP2, KAT5, KLF10, LITAF, MNT, MST1R, NOTCH1, PAFAH1B1, PAIP2, PANX2, PKNOX1, PPP2R5C, PTPN1, RNASET2, SEMA3F, SETD2, SIK1, SIRT6, SOCS3, TCF3, THBD, TUSC2, ZFP36
